Paper: PMC12484805
Source: Rummagene, which extracts columns of genes from supplementary tables. Genes are given as human symbols even where the study used another organism, and not in the table's order.

Column: 41598_2025_92553_MOESM4_ESM.docx-0-Gene
Genes (10): TIMP2, DMP1, MMP1, TIMP3, ELN, TIMP1, CTSG, CD44, LCN2, THBS1

Column: 41598_2025_92553_MOESM5_ESM.docx-0-Entity_1
Genes (20): TGFB1, PZP, RECK, MMP10, MEP1A, TIMP1, MMP8, PRSS2, TXLNG, NEU1, MMP1, MMP15, CXCL5, LCN2, MMP11, HBEGF, COL12A1, MMP14, CD44, CXCL6

Column: 41598_2025_92553_MOESM5_ESM.docx-0-Entity_2
Genes (18): RECK, MMP10, MEP1A, MMP11, MMP9, PRSS2, TGFB1, MMP15, MMP8, TIMP1, CD44, LCN2, PZP, CXCL6, COL12A1, CXCL5, HBEGF, MMP1
